Paper: PMC6933341
Source: Rummagene, which extracts columns of genes from supplementary tables. Genes are given as human symbols even where the study used another organism, and not in the table's order.

Column: JCMM-24-830.nxml--Kinase
Caption: To clarify the inhibitory activity of IM‐**1**  Activity of IM1918 in an in vitro kinase assayFGFR3FGFR1p70S6K/RPS6KB1FYNP38a/MAPK14YES/YES1ZAP70AKT1JAK1IGF1RIKKb/IKBKBPKAPAK2SYKROCK1JNK2/MAPK9FGFR2TYRO3/SKYJAK2BRAFP38b/MAPK11TGFBR1/ALK5GSK3b
Genes (13): SYK, FGFR2, JAK2, FGFR1, ZAP70, PAK2, BRAF, FYN, ROCK1, IGF1R, AKT1, JAK1, FGFR3
